Paper: PMC3385560
Source: Rummagene, which extracts columns of genes from supplementary tables. Genes are given as human symbols even where the study used another organism, and not in the table's order.

Column: fncir-06-00037.nxml--TF_name; fncir-06-00037.pdf-8-Unnamed_1
Caption: JASPAR database (Sandelin et al., 2004; Bryne et al., 2008). In S/BCs, we found **1**  PSCAN results for PC and S/BC showing TF enriched among the co-expressed transcripts at P14 and P56 time pointsMIZFHIF1A:ARNTELK1GABPAARNT:AHREGR1KLF4NFKB1PAX5CTCFE2F1ARNTNHLH1TCFCP2L1RREB1MAFBMYFELK4SP1TFAP2AZFX
Genes (17): ARNT CTCF E2F1 EGR1 ELK1 ELK4 GABPA HINFP KLF4 MAFB NFKB1 NHLH1 PAX5 RREB1 SP1 TFAP2A ZFX
